Source: Rummagene, which extracts columns of genes from supplementary tables. Genes are given as human symbols even where the study used another organism, and not in the table's order.

Genes (21): BTC EDA EGF EREG GDNF HBEGF NGF NRG1 NRG2 NRG3 NRG4 NRTN NTF3 NTF4 PDGFB PGF TGFA VEGFA VEGFB WNT4 WNT7B
Column: Table2.pdf-1-WNT1

Genes (5): EDA EGF GDNF NGF VEGFA
Column: Table2.pdf-1-WNT

Genes (28): ARTN BDNF BMP2 BMP4 BMP5 BMP6 BMP7 DHH FGF21 GDF11 GDF6 GDF7 GDNF GFM1 IGF1 INHBA INHBC NRG3 NRTN NTF3 NTF4 PDGFA PDGFB PDGFD PSPN TGFB3 TRPM2 WNT2
Column: Table6.pdf-1-AREG

Paper: PMC10802932
